Paper: PMC12582498
Source: Rummagene, which extracts columns of genes from supplementary tables. Genes are given as human symbols even where the study used another organism, and not in the table's order.

Column: pone.0334163.s008.XLSX-Sheet1-Supplementary_Table_1_List_of_efferocytosis-related_protein_genes_from_GeneCards
Genes (100): NTN1 PROS1 IL33 GPR18 ANXA1 SIAH2 DYNLT1 GPR101 NRF1 CD300LF GAS6 ITGAV ANXA2 SIRT6 MERTK HAVCR1 CLU CASP1 PTPN6 CALR UCP2 MSR1 TIMD4 IFNB1 CD274 ID3 IGF2R PLG AXL TGFB1 PPARG ACKR2 GABARAP ALOX15B FN1 ALOX12 MTOR IL1B NLRP3 VTN NRP2 SIRT1 TYRO3 LGALS3 SIRPA XKR4 FPR3 TREM2 XRCC4 IRF3 TGFB3 ABCA1 ELANE ABCG1 IL1RN MFGE8 ABCC11 TLR3 C3 EDIL3 KNG1 RAB17 SFTPD PLGRKT CD14 NCF1 GATA2 MPO IL6R TGM2 NFE2L2 CD5L FGL2 S1PR5 EGLN3 PLAUR GAPDH SCARB1 RHOA WDFY3 FPR2 CRK PLCG1 TNFSF13B TLR9 ITGB5 ADAM9 ITGB3 SERPINA1 SCARF1 APOE QPCTL CASP3 PHACTR1 LGR6 CD47 HMGB1 UBE2D3 MBL2 IL6
